Source: Rummagene, which extracts columns of genes from supplementary tables. Genes are given as human symbols even where the study used another organism, and not in the table's order.

Genes (6): G6PC3, G6PD, HK1, HK2, PYGL, RPL19
Column: v1.xml-Table_1-Gene_Name

Paper: PMC3011036
